Paper: PMC9111991
Gene lists read by software from the paper's tables and supplementary files (Rummagene). Names were converted to human gene symbols, whatever the organism studied; row order is not kept.

Column: main.nxml--Biomarker
Caption: of IFN-β (Figure 4b) or any of the other inflammatory cytokines between the groups (**Table 1**)  Cytokine response after intranasal resiquimodIL-1βIL-6IL-4IL-10MCP-1IL-13TNF-αIL-2∗IFN-γIL-1α
Genes (6): CCL2, IL10, IL13, IL2, IL4, IL6
